Gene lists read by software from the paper's tables and supplementary files (Rummagene). Names were converted to human gene symbols, whatever the organism studied; row order is not kept.

Genes (27): AAMP, ADM, ANG, BMP2, BMP6, CCL2, CCN2, EDN1, FGF2, FGF7, HGF, IL11, IL1B, IL6, LIF, MIF, MMP1, MMP2, MMP9, PGF, PTN, SFRP1, SFRP2, THBS1, TIMP1, TMSB4X, VEGFA
Column: v1.xml-Table_1-Abbreviation

Paper: PMC2667788
